Paper: PMC10323303
Gene lists read by software from the paper's tables and supplementary files (Rummagene). Names were converted to human gene symbols, whatever the organism studied; row order is not kept.

Column: jgo-34-e48-s002.xls-jgo-34-e48-s002-Unnamed_1
Caption: and 3 up-regulated in the PR group compared with the GR group (Fig. 2A, **Table S2**)  Table S2Differentially expressed genes between good response and poor response groups
Genes (143): ABCA10 ABCA6 ABCA8 ABCA9 ACADL ADAM23 ADAMTS4 ADGRB3 AKR1C2 AKR1C3 AMHR2 ANK1 ANK2 ANKRD35 ANKRD65 ATRNL1 B3GALT2 BMP3 BMPER C11orf96 C1QL4 C1QTNF7 C6 C7 CADPS CD1C CD1E CD22 CDH19 CDO1 CHGB CMYA5 CNR1 CNTN1 CNTN3 CNTNAP2 COL14A1 COLEC11 CPED1 CTNNA3 CTNND2 CUBN DIRAS3 DLK1 DNASE1L3 ECEL1 EGR3 ELL3 EPCIP FAM133A FHOD3 FOSB FOXL2NB FXYD2 GABRA2 GABRG1 GATA4 GATM GNA14 GPAT2 GPIHBP1 GPRASP1 GRIK3 GRM7 GSTM1 GTSF1 GULP1 HLF HS3ST1 ITGA10 ITM2A JPH4 KCNA5 KIT KLF2 LAMA2 LAMP5 LIPE LRRC4B LRRK2 LRRN3 LRRTM3 MYH11 MYOCD NCAM1 NDP NEFH NEFL NEFM NGF NLGN4X NPAP1 NR3C2 NR4A1 NR4A3 NRK NRXN2 OGN OLFM1 OMD PDZRN4 PEAR1 PEG3 PENK PHACTR3 PID1 PLCXD3 PLN PON3 PPM1K PRDM16 PRKAR2B PROX1 PTCHD1 PWWP3B RASGRF2 RASL11B REN RERGL RFTN1 RGS2 RHBG SCN7A SCUBE1 SERHL2 SFRP4 SIRAL2 SLC18A2 SLC2A12 SOBP SPTA1 SRPK3 STXBP5L TCF21 THSD7B TRABD2A TSPAN8 TSPYL2 UNC13C VIT VSIG1 VSTM4 ZBTB16
